Paper: PMC11462907
Source: Rummagene, which extracts columns of genes from supplementary tables. Genes are given as human symbols even where the study used another organism, and not in the table's order.

Column: 40246_2024_Article_680.nxml-Table_3-Gene
Genes (15): ACADSB, ATP7B, CYP21A2, G6PD, GAA, GALC, GJB2, HBB, PAH, POLG, SLC22A5, SLC25A13, SLC26A4, SMN1, USH2A

Column: 40246_2024_Article_680.nxml-Table_5-Gene
Genes (9): ATP7B, G6PD, GALC, GJB2, HBB, PAH, POLG, SLC25A13, SLC26A4

Column: 40246_2024_680_MOESM1_ESM.xlsx-Supplementary_Table_1-Unnamed_2
Genes (213): ABCA3, ABCC8, ABCD1, ACADM, ACADS, ACADSB, ACADVL, ACAT1, ADA, AFF2, AGA, AGL, AGXT, AHI1, AIRE, ALDH3A2, ALDOB, ALPL, ANO10, ARG1, ARSA, ARX, ASL, ASPA, ASS1, ATM, ATP7A, ATP7B, BBS1, BBS10, BBS12, BBS2, BCKDHA, BCKDHB, BCS1L, BLM, BTD, BTK, CAPN3, CBS, CC2D2A, CCDC88C, CDH23, CEP290, CFTR, CHRNE, CLCN1, CLN3, CLN5, CLN6, CLN8, CLRN1, CNGB3, COL4A5, COL7A1, CPS1, CPT1A, CPT2, CTNS, CTSK, CYBB, CYP11A1, CYP11B1, CYP21A2, CYP27A1, CYP27B1, DBT, DHCR7, DHDDS, DLD, DMD, DOK7, DYNC2H1, DYSF, ELP1, ERCC2, ERCC6, ERCC8, ETFDH, EVC2, F8, F9, FAH, FANCA, FANCC, FANCG, FANCI, FKRP, FKTN, FMO3, FMR1, FXN, G6PC1, G6PD, GAA, GALC, GALT, GBA1, GBE1, GCDH, GJB2, GLA, GLB1, GNE, GNPTAB, GRHPR, GRIP1, HADHA, HBB, HEXA, HEXB, HGSNAT, HLCS, HMGCL, HPS1, HPS3, HSD17B4, IDS, IDUA, IL2RG, IVD, L1CAM, LAMA2, LAMA3, LAMB3, LAMC2, LIPA, LRP2, LRPPRC, MAN2B1, MAT1A, MCCC1, MCCC2, MCOLN1, MCPH1, MID1, MLC1, MMAA, MMAB, MMACHC, MMUT, MPI, MTM1, MVK, MYO7A, NAGA, NAGLU, NBN, NEB, NPC1, NPC2, NPHP3, NPHS1, NPHS2, NR0B1, OCA2, OCRL, OTC, PAH, PC, PCDH15, PEX1, PEX2, PEX6, PEX7, PKHD1, PLP1, PMM2, POLG, POMGNT1, PPT1, PRF1, PROP1, PTS, RARS2, RNASEH2B, RPGR, RS1, RTEL1, SACS, SCO2, SGCA, SGCB, SGCD, SGCG, SGSH, SLC12A6, SLC17A5, SLC19A3, SLC22A5, SLC25A13, SLC25A15, SLC26A2, SLC26A4, SLC37A4, SLC6A8, SMN1, SMPD1, STAR, TF, TGM1, TH, TMEM216, TNXB, TPP1, TTPA, TYR, UBE3A, UGT1A1, USH1C, USH2A, WAS, XPC

Column: 40246_2024_680_MOESM1_ESM.xlsx-Supplementary_Table_3-Genes
Genes (171): ABCC8, ABCG5, ABCG8, ACADM, ACADS, ACADSB, ACADVL, ACAT1, ADA, AGA, AGL, AGXT, AHI1, AIRE, ALDOB, ALPL, AMT, ANO10, ARG1, ARSA, ASL, ASS1, ATM, ATP7B, BBS1, BBS12, BBS2, BCKDHB, BCS1L, BLM, BTD, CAPN3, CBS, CC2D2A, CCDC88C, CDH23, CEP290, CFTR, CHRNE, CLCN1, CLN3, CLN5, CLRN1, CNGB3, COL4A3, COL4A4, COL7A1, CPS1, CPT1A, CPT2, CTNS, CYP11B1, CYP21A2, CYP27A1, CYP27B1, DBT, DHCR7, DHDDS, DMD, DYNC2H1, DYSF, ELP1, ERCC2, ERCC6, ERCC8, ETFDH, EVC2, FAH, FANCA, FANCG, FANCI, FKRP, FKTN, G6PC1, G6PD, GAA, GALC, GALT, GBA1, GBE1, GCDH, GJB2, GLA, GLB1, GLDC, GNE, GNPTAB, GRHPR, HBA1, HBA2, HBB, HEXA, HEXB, HGSNAT, HLCS, HMGCL, HPS1, HPS3, HSD17B4, IDUA, IVD, LAMA2, LAMA3, LAMB3, LAMC2, LIPA, LRP2, LRPPRC, MAN2B1, MCCC1, MCCC2, MCOLN1, MCPH1, MLC1, MMAA, MMAB, MMACHC, MMUT, MPI, MVK, MYO7A, NEB, NPC1, NPHP3, NPHS1, NPHS2, OCA2, PAH, PCCA, PCCB, PCDH15, PEX1, PEX2, PEX6, PEX7, PKHD1, PMM2, POLG, POMGNT1, PPT1, PRF1, PROP1, PTS, RARS2, RTEL1, SACS, SCO2, SGCA, SGCB, SGCG, SGSH, SLC19A3, SLC22A5, SLC25A13, SLC25A15, SLC26A2, SLC26A4, SLC37A4, SMN1, SMPD1, STAR, TGM1, TH, TNXB, TPP1, TTPA, TYR, UGT1A1, USH1C, USH2A, XPC

Column: 40246_2024_680_MOESM1_ESM.xlsx-Supplementary_Table_3-Unnamed_12; 40246_2024_680_MOESM1_ESM.xlsx-Supplementary_Table_3-Unnamed_15
Genes (13): ABCG5, ABCG8, AMT, COL4A3, COL4A4, G6PC1, GBA1, GLDC, HBA1, HBA2, MMUT, PCCA, PCCB
